Source: Rummagene, which extracts columns of genes from supplementary tables. Genes are given as human symbols even where the study used another organism, and not in the table's order.

Genes (264): A1CF, A2M, AADAC, AADAT, ABLIM1, ACACB, ACAD11, ACAT1, ACOX2, ACSM2A, ACSM3, ACSM5, ACSS2, ACSS3, ADD3, ADH1A, ADH4, ADH6, ADIRF, AFM, AGT, AGXT2, AHSG, AIF1, AKAP1, AKR1C2, AKR1C3, AKR1C4, ALDH1L1, ALDH8A1, AMDHD1, ANKRD11, AOC3, APCS, APOB, APOC1, APOH, ASPDH, ASPN, ATP5MK, AZGP1, AZU1, BAAT, BHMT2, BID, BZW1, C4BPA, C6, CA1, CAMP, CAMSAP3, CAVIN2, CAVIN3, CBS, CC2D1A, CD163, CFB, CFHR2, CHDH, CLMN, CLUH, COA3, COQ8A, CORO1A, COX6C, COXFA4, CP, CPT1A, CTSG, CTSS, CYP1A2, CYP2B6, CYP2C19, CYP2C8, CYP2C9, CYP2E1, CYP4A11, CYP4F2, CYP4F3, DAO, DECR2, DHRS1, DHTKD1, DKC1, DMD, DMTN, DNAJB12, DNAJB4, DPYS, EBP, ECHDC2, EFHD2, EHD3, EHHADH, EIF2B4, ELANE, ENO3, ENTPD5, EPB41, EPHA2, ETFRF1, EXOC3L4, F12, F9, FBP2, FMO5, FN3K, GCDH, GDA, GFRA1, GGACT, GLDC, GLYAT, GLYATL1, GMFG, GNG12, GPT, GSPT2, GSTA1, GSTT1, GYG2, GYS2, HAL, HAO1, HBS1L, HDDC3, HEPACAM, HLA-DRB1, HPX, HRG, HS1BP3, HSD17B11, HSD17B13, HSD17B2, HSD17B6, HSF1, IFI30, IGL, IL16, KANK2, KHK, KLKB1, KNG1, KRT10, KRT4, LCN2, LDHD, LEMD3, LGALS4, LIMD1, LIME1, LRG1, LSM14A, LSR, LSS, LTF, LUC7L2, LYZ, MAPK3, MBL2, MGMT, MIA3, MKKS, MLIP, MPO, MRPL47, MRPS14, MRPS34, MSRA, MT-ATP8, MT1F, MTA2, MZB1, NAPA, NDUFA5, NDUFB1, NDUFB9, NDUFV3, OCLN, OGFR, OPLAH, PAH, PALMD, PCK1, PCK2, PCYT2, PEX11G, PFDN1, PFDN5, PGAM5, PHLDB2, PHYH, PKLR, PLEKHA6, PLG, PLIN1, PON1, PON3, PPBP, PPP6R2, PRPF6, PRTN3, PSMD11, PSMF1, PTGR3, PTRHD1, PYCARD, PYURF, RANBP2, RAPH1, RARRES2, RBP5, RCSD1, RDH16, REEP6, RNASE2, RNASE3, RNASE6, RNF40, RNF5, RPS15A, RSL1D1, SCLY, SDHC, SDSL, SERPINA3, SLC12A2, SLC20A2, SLC25A15, SLC27A2, SLC27A5, SLC2A2, SLC30A1, SLC38A3, SLC38A4, SNTB1, SNX17, SOD3, SOWAHC, SPR, STBD1, THY1, TIMM8B, TMT1B, TNS2, TPM1, TPM3, TTC36, TXN2, TXNRD2, UAP1, UBTF, UGT1A1, UGT1A3, UGT1A6, UGT2B15, UGT2B17, UGT2B7, UPB1, UROC1, VPS51, VTI1B, WDR44, XDH
Column: 12276_2023_1074_MOESM2_ESM.xlsx-Proteomics_gmt_format-Liver
Caption: at the transcriptome level. Next, we performed global proteomic analysis. This analysis revealed that **1**  Supplementary Information Table 1 dataset

Genes (271): ABHD11, ACSL3, ACTBL2, ACTR1B, ADA, ADAMTS1, ADAMTS2, ADAMTSL4, AEBP1, AFP, ANK3, APP, ARID3A, ASRGL1, BCAM, BCL9L, C19orf33, C1orf116, C1orf122, CAPS, CARM1, CBX1, CCN1, CCN2, CDC42EP5, CDH11, CDH17, CDKN1C, CEBPD, CES4A, CHMP1A, CHMP2B, CHTF8, CIAO2B, CILP, CILP2, CLIC6, CLPP, COA7, COL12A1, COL5A2, COL6A2, COLGALT1, CPXM1, CRABP1, CRABP2, CRTAP, CSTF2T, CTPS1, CUX1, DCAF7, DCTN5, DCTN6, DCTPP1, DKK3, DLK1, DMBT1, DYNC1I2, ECE1, ECHDC2, EFEMP2, EIF4A3, ENG, EPCAM, EPS15L1, ERC1, F5, FABP6, FAM168B, FBLN2, FBXO2, FKBP14, FKBP4, FLNC, FMOD, FOXO1, FSTL1, GALNS, GDF15, GLS, GOLGA2, GOLGA5, GOLT1B, GPALPP1, GPS1, GPX7, GSDME, HEXA, HIGD1A, HMGA2, HMOX2, HNRNPK, HSPA2, HSPB8, HTATSF1, HTRA3, IDH3B, IFI35, IFT27, IGF2BP1, IGF2BP2, IGF2BP3, IKBIP, IMPDH1, IRGQ, IRS2, ISCA2, ITIH3, ITLN1, IVL, KLC2, KRT20, KRT79, LAMB1, LAMC2, LIN28B, LOX, LOXL2, LOXL3, LRP8, LSM12, LSM5, LTBP1, LUC7L2, LXN, LYST, M6PR, MAGED2, MAP4, ME2, MELTF, MEST, METAP1, METAP2, MFAP2, MME, MORF4L2, MRC2, MRPS22, MSRB3, MUC1, MUC13, MVD, MYH10, MYH14, MYL4, MYL6B, NCSTN, NECTIN2, NEU1, NEXN, NHLRC2, NIBAN1, NID2, NME4, NPLOC4, NPM3, NTMT1, NUBP1, NUBP2, NUP43, NUP54, OAT, OTUD6B, OXCT1, P3H1, P4HA1, PARD6B, PDE12, PEX19, PGP, PIH1D1, PIP4K2A, PKIB, PKIG, PLA2G4A, PLBD2, PLOD1, PLOD2, PLOD3, PLP2, PLXDC2, PNMT, PODXL, POLR2E, POSTN, PPIC, PPM1F, PPP1R11, PREP, PRKAR2B, PRPSAP2, PSMD13, PSPH, PTGDS, PTK7, PXDN, PYCR1, RAB34, RAMAC, RBFOX2, RBM12, RBMS3, RCN2, RFLNB, RWDD4, SAA2, SBSPON, SCFD1, SCGN, SDF2, SEC23IP, SEC24D, SERPINE1, SFRP1, SFTPD, SGTA, SH3BP1, SH3D19, SHROOM2, SLC25A24, SLC3A2, SLPI, SMIM1, SMNDC1, SMOC2, SMPX, SORT1, SPINK1, SPON1, SPP2, SPRR3, SRPX, SS18, STAM, STAM2, STRN3, STRN4, SUMO1, SYAP1, SYNCRIP, SYNM, TCEAL1, THBS1, TIPRL, TJAP1, TMED4, TNPO1, TOR1AIP1, TPBG, TRAFD1, TSC22D2, TSC22D3, TTLL12, TUBB2B, TXLNG, U2AF2, UBAP1, UBAP2, UBE2Z, UBQLN2, UBQLN4, UCHL1, URI1, VCAN, VIL1, VPS37C, VSIR, ZFP36L1, ZNF185, ZPR1
Column: 12276_2023_1074_MOESM2_ESM.xlsx-Proteomics_gmt_format-Organoid
Caption: at the transcriptome level. Next, we performed global proteomic analysis. This analysis revealed that **1**  Supplementary Information Table 1 dataset

Genes (1686): A1BG, AAK1, AAMDC, AARS1, AASS, ABAT, ABCD3, ABCF1, ABHD14B, ABI1, ACAA1, ACAA2, ACADM, ACADS, ACADSB, ACADVL, ACAT1, ACAT2, ACBD3, ACIN1, ACLY, ACO1, ACO2, ACOT13, ACOT2, ACOT9, ACOX1, ACP1, ACP2, ACSF2, ACSL1, ACSL5, ACSM2B, ACTB, ACTG1, ACTN1, ACTN4, ACTR1A, ACTR2, ACTR3, ACYP2, ADAR, ADD1, ADH1C, ADH5, ADI1, ADK, ADRM1, ADSS2, AFDN, AGA, AGFG1, AGL, AGMAT, AGR2, AGXT, AHCY, AHNAK, AIFM1, AIMP1, AIMP2, AIP, AK1, AK2, AK3, AK4, AKAP12, AKR1A1, AKR1B1, AKR1B10, AKR1C1, AKR1D1, AKR7A2, AKR7A3, AKR7L, AKT1S1, ALAD, ALAS1, ALB, ALCAM, ALDH18A1, ALDH1A1, ALDH1B1, ALDH2, ALDH3A2, ALDH4A1, ALDH5A1, ALDH6A1, ALDH7A1, ALDH9A1, ALDOA, ALDOB, ALDOC, ALYREF, AMBP, ANG, ANP32A, ANP32B, ANXA1, ANXA11, ANXA3, ANXA4, ANXA5, ANXA6, ANXA7, AOX1, AP1B1, AP2A1, AP2B1, AP2M1, AP3D1, APEH, APEX1, APMAP, APOA1, APOA2, APOA4, APOC3, APOD, APOE, APOL2, APOOL, APRT, ARCN1, ARF4, ARFGAP1, ARFGAP2, ARFGAP3, ARFIP1, ARG1, ARHGAP1, ARHGDIA, ARHGDIB, ARL1, ARL3, ARL6IP5, ARPC1B, ARPC2, ARPC3, ARPC5, ARPC5L, ARPP19, ARRB1, ARSA, ARSB, ASAH1, ASGR1, ASL, ASS1, ATG3, ATIC, ATOX1, ATP1B1, ATP1B3, ATP2A2, ATP5F1A, ATP5F1B, ATP5F1C, ATP5F1D, ATP5IF1, ATP5ME, ATP5MG, ATP5PB, ATP5PD, ATP5PF, ATP5PO, ATP6V1A, ATP6V1B2, ATP6V1E1, ATP6V1G1, ATXN2L, B2M, BAD, BAG2, BAG3, BAIAP2L1, BANF1, BASP1, BCAP31, BCKDHA, BCL2L13, BCLAF1, BCO2, BDH1, BDH2, BGN, BHMT, BIN1, BKGD, BLOC1S3, BLVRA, BLVRB, BOLA1, BPGM, BPHL, BPNT1, BSG, BTF3, BTF3L4, BUB3, C11orf96, C11orf98, C19orf25, C1QBP, C1R, C1orf198, C3, C7, C8orf82, CA2, CA8, CACYBP, CALD1, CALR, CALU, CAMK2D, CAND1, CANX, CAP1, CAPG, CAPN1, CAPN2, CAPNS1, CAPRIN1, CAPZA1, CAPZA2, CAPZB, CARHSP1, CAST, CAT, CAVIN1, CBR1, CBR4, CBX3, CBX5, CCAR2, CCDC124, CCDC50, CCDC6, CCDC86, CCS, CCT2, CCT3, CCT4, CCT5, CCT6A, CCT6B, CCT7, CCT8, CD14, CD2AP, CD2BP2, CD44, CD59, CD81, CDA, CDC37, CDC42, CDC42EP4, CDC5L, CDKN1B, CDV3, CENPV, CES1, CES2, CFH, CFHR1, CFL1, CFL2, CGN, CGNL1, CHCHD10, CHCHD3, CHCHD6, CHMP4A, CHMP4B, CHMP5, CHORDC1, CHTOP, CIAPIN1, CIRBP, CISD1, CISD2, CKAP4, CKB, CLIC1, CLIC4, CLINT1, CLIP1, CLNS1A, CLTA, CLTB, CLTC, CLU, CMBL, CMC1, CMC2, CMC4, CMPK1, CNBP, CNDP2, CNN1, CNN2, CNN3, CNOT12, CNPY2, CNPY3, CNPY4, COA4, COA6, COBLL1, COL14A1, COL18A1, COL1A1, COL1A2, COL3A1, COL4A1, COL4A2, COL5A1, COL6A1, COL6A3, COMT, COPA, COPB1, COPB2, COPG1, COPS3, COPS8, COPZ1, COQ6, CORO1B, CORO1C, COTL1, COX17, COX4I1, COX5A, COX5B, COX6B1, COX7A2, CPNE1, CPNE3, CPOX, CPPED1, CPS1, CPSF6, CPT2, CREB1, CREG1, CRELD2, CRIP1, CRIP2, CRISPLD2, CRK, CRKL, CRTC1, CRYAB, CRYL1, CRYM, CRYZ, CS, CSDE1, CSE1L, CSRP1, CSRP2, CST3, CSTB, CSTF2, CTH, CTNNA1, CTNNA2, CTNNB1, CTNND1, CTSA, CTSB, CTSC, CTSD, CTSH, CTSL, CTSZ, CTTN, CUTA, CWC15, CYB5A, CYB5B, CYB5R1, CYB5R2, CYB5R3, CYC1, CYCS, CYP27A1, CZIB, DAB2, DAG1, DAP, DARS1, DAZAP1, DBI, DBN1, DBNL, DBT, DCN, DCTN2, DCXR, DDAH1, DDAH2, DDI2, DDOST, DDRGK1, DDX1, DDX17, DDX5, DDX6, DECR1, DEK, DENR, DES, DFFA, DHCR7, DHRS7, DHX9, DIAPH1, DLAT, DLD, DLG1, DLST, DMGDH, DNAJA1, DNAJA2, DNAJA3, DNAJB1, DNAJB11, DNAJC8, DNASE2, DNM1L, DNM2, DNPEP, DNPH1, DPP3, DPP4, DPP7, DPY30, DPYSL2, DPYSL3, DSG2, DSP, DSTN, DTYMK, DUSP3, DUT, DYNC1H1, DYNC1I2, DYNC1LI2, ECH1, ECHDC1, ECHDC3, ECHS1, ECI2, ECM1, EDF1, EEA1, EEF1B2, EEF1D, EEF1G, EEF2, EFEMP1, EFHC1, EGFR, EHD1, EHD2, EIF1AD, EIF2S2, EIF3A, EIF3B, EIF3D, EIF3F, EIF3G, EIF3I, EIF3J, EIF3K, EIF3L, EIF4A1, EIF4A2, EIF4B, EIF4EBP1, EIF4EBP2, EIF4G1, EIF4H, EIF5, EIF6, ELAVL1, ELOB, ELOC, EMD, EML4, ENAH, ENO1, ENO2, ENSA, EPB41L2, EPB41L3, EPHX1, EPHX2, EPN1, EPRS1, EPS15, ERAP1, ERGIC1, ERH, ERLEC1, ERO1A, ERP29, ERP44, ESD, ESYT1, ETFA, ETFB, ETFDH, ETHE1, EWSR1, EZR, F2, FABP1, FABP3, FABP5, FAH, FAHD1, FAHD2A, FAM107B, FAM114A1, FAM120A, FAM177A1, FARP1, FARSA, FARSB, FASN, FAU, FBLIM1, FBLN1, FBLN5, FBN1, FBP1, FDPS, FDX1, FDXR, FECH, FERMT2, FGA, FGB, FGG, FH, FHL1, FHL2, FHL3, FIP1L1, FIS1, FKBP10, FKBP11, FKBP2, FKBP3, FKBP5, FKBP7, FKBP9, FLNA, FLNB, FLYWCH2, FMO3, FN1, FRZB, FSCN1, FTCD, FTH1, FTL, FUBP1, FUBP3, FUS, G3BP1, G3BP2, G6PD, GAA, GADD45GIP1, GALE, GALK1, GALM, GALT, GAMT, GANAB, GAPDH, GAR1, GART, GATD1, GATD3, GATM, GBE1, GC, GCHFR, GCSH, GDI1, GDI2, GFER, GFPT1, GGCT, GGH, GGT5, GIGYF2, GLB1, GLG1, GLIPR2, GLO1, GLOD4, GLRX, GLRX3, GLRX5, GLUL, GM2A, GMFB, GMPPA, GMPS, GNAI2, GNB1, GNMT, GNPNAT1, GNS, GOLGA3, GON7, GOPC, GORASP2, GOT1, GOT2, GPD1, GPHN, GPI, GPKOW, GPNMB, GPX1, GPX4, GPX8, GRB2, GRHPR, GRN, GRPEL1, GRSF1, GSN, GSR, GSS, GSTA2, GSTK1, GSTM3, GSTM5, GSTO1, GSTP1, GSTZ1, GTF2F1, GTF2F2, GTF2I, GUK1, GUSB, H1-0, H1-10, H1-2, H1-3, H1-4, H1-5, H4C1, H6PD, HAAO, HACD3, HACL2, HADH, HADHA, HADHB, HAGH, HBA1, HBA2, HBB, HBD, HCFC1, HCLS1, HDGF, HDGFL2, HDGFL3, HDHD3, HDLBP, HEBP1, HEBP2, HEXB, HGD, HIBADH, HIBCH, HINT1, HINT2, HK1, HLA-A, HMGA1, HMGB2, HMGB3, HMGCL, HMGCS2, HMGN1, HMGN5, HNMT, HNRNPA0, HNRNPA2B1, HNRNPA3, HNRNPAB, HNRNPD, HNRNPDL, HNRNPF, HNRNPH1, HNRNPH2, HNRNPH3, HNRNPK, HNRNPL, HNRNPM, HNRNPR, HNRNPU, HOGA1, HP, HP1BP3, HPD, HPGD, HPRT1, HSD11B1, HSD17B10, HSD17B12, HSD17B4, HSD17B8, HSDL2, HSP90AA1, HSP90AB1, HSP90B1, HSPA4, HSPA5, HSPA8, HSPA9, HSPB1, HSPB6, HSPD1, HSPG2, HSPH1, HTRA1, HTRA2, HUWE1, HYOU1, IARS2, ICAM1, IDH1, IDH2, IDH3A, IDI1, IGF2, IGF2R, IGFBP2, IGFBP3, IGFBP4, IGFBP5, IGFBP7, ILF2, ILF3, ILK, IMPA1, IMPDH2, IPO7, IQGAP1, IQGAP2, IRF2BP2, IRF2BPL, ISCU, ISOC1, ISOC2, IST1, ISYNA1, ITGAV, ITGB1, ITGB6, ITIH2, ITPA, IVD, JPT1, KARS1, KATNAL2, KCTD12, KGD4, KHDRBS1, KHSRP, KIAA1217, KIF5B, KLC4, KPNB1, KRT1, KRT18, KRT19, KRT7, KRT8, KTN1, KYNU, LACTB, LACTB2, LAD1, LAMC1, LAMP1, LAMP2, LAMTOR3, LAMTOR5, LAP3, LASP1, LBH, LCP1, LDHA, LDHB, LEMD2, LETM1, LGALS1, LGALS2, LGALS3, LGALS3BP, LGMN, LHPP, LIMA1, LIMS1, LIN7C, LMAN1, LMAN2, LMCD1, LMNA, LMNB1, LMNB2, LMO7, LONP1, LPA, LPP, LRP1, LRPAP1, LRPPRC, LRRC47, LRRC59, LRRD1, LRRFIP1, LRRFIP2, LSM2, LSM3, LSM4, LSM6, LSM7, LSM8, LSP1, LTA4H, LUM, LYPLA1, LYPLA2, LZTFL1, MACROD1, MACROH2A1, MAN2B1, MANF, MAOA, MAOB, MAP1B, MAP1S, MAP4, MAP7, MAP7D1, MAPK1, MAPK1IP1L, MAPRE1, MARCKS, MARCKSL1, MAT1A, MAT2A, MAT2B, MATR3, MAVS, MAX, MBNL1, MCCC1, MCCC2, MCEE, MCFD2, MCRIP1, MDH1, MDH2, MDK, ME1, MECP2, MESD, MFAP1, MFGE8, MGST1, MIF, MIX23, MLEC, MMAB, MMUT, MOGS, MPC2, MPST, MRPL13, MRPL17, MRPL23, MRPL34, MRPL40, MRPL41, MRPL46, MRPL49, MRPL50, MRPL54, MRPS16, MRPS23, MRPS28, MRPS31, MRPS7, MSI2, MSN, MSRB2, MT-CO2, MTAP, MTCH2, MTDH, MTFR1L, MTHFD1, MTIF3, MTPN, MTTP, MVP, MYCBP, MYDGF, MYH9, MYL3, MYL6, MYL9, MYLK, MYO1C, MYOF, NACA, NADK2, NAGA, NAGK, NAMPT, NANS, NAP1L1, NAP1L4, NAPG, NAPRT, NARS1, NASP, NAXD, NAXE, NCK1, NDRG1, NDRG2, NDUFA12, NDUFA2, NDUFA7, NDUFA8, NDUFA9, NDUFAF2, NDUFB10, NDUFB4, NDUFB6, NDUFS1, NDUFS3, NDUFS4, NDUFS5, NDUFS6, NDUFV2, NECAP1, NECAP2, NELFE, NENF, NES, NFS1, NHERF1, NHERF2, NHP2, NHSL3, NIBAN2, NID1, NIF3L1, NIPSNAP1, NIPSNAP3A, NIT1, NIT2, NMT1, NNMT, NNT, NOLC1, NONO, NOP2, NPC2, NPM1, NQO2, NSDHL, NSFL1C, NUCB1, NUCKS1, NUCLEOLIN, NUDC, NUDCD2, NUDT21, NUDT5, NUDT9, NUFIP2, NUMB, NUP153, NUP35, NUP50, NUP62, NUP98, NUTF2, NXN, OCIAD1, OCIAD2, OGDH, OGN, OLA1, OPTN, ORM1, ORM2, OSTC, OSTF1, OTC, OTUB1, OXSM, P4HA2, P4HB, PA2G4, PABPC4, PABPN1, PACSIN2, PAFAH1B1, PAFAH1B2, PAFAH1B3, PAICS, PAK2, PALLD, PALM, PALM2AKAP2, PARK7, PARP1, PARVA, PAWR, PAXX, PBDC1, PBLD, PC, PCBD1, PCBP1, PCBP2, PCCA, PCCB, PCK2, PCMT1, PCNA, PCNP, PCYOX1, PDAP1, PDCD4, PDCD5, PDCD6, PDCD6IP, PDHA1, PDHB, PDHX, PDIA3, PDIA4, PDIA5, PDIA6, PDLIM1, PDLIM2, PDLIM3, PDLIM4, PDLIM5, PDLIM7, PDXDC1, PDXK, PDZD11, PEA15, PEBP1, PECR, PEF1, PEPD, PFDN2, PFDN6, PFKL, PFKP, PFN1, PFN2, PGD, PGK1, PGLS, PGM1, PGM2, PGM3, PGRMC1, PGRMC2, PHB1, PHB2, PHF5A, PHGDH, PHPT1, PICALM, PIN1, PIN4, PIPOX, PIR, PITPNB, PKM, PKP2, PLA2G12B, PLD3, PLEC, PLEKHO2, PLIN2, PLIN3, PLIN4, PLPBP, PLS3, PMPCB, PNN, PNP, PNPO, POFUT1, POLDIP3, POLR2M, PON2, POR, PPA1, PPA2, PPIA, PPIB, PPIF, PPIL1, PPIL3, PPL, PPP1R12A, PPP1R14B, PPP1R7, PPP2R1A, PPP5C, PPT1, PQBP1, PRCC, PRCP, PRDX1, PRDX2, PRDX3, PRDX4, PRDX5, PRDX6, PRELP, PRKAR1A, PRKAR2A, PRKCSH, PRKRA, PRPF19, PRPF3, PRRC2A, PRRC2C, PRXL2A, PSAP, PSAT1, PSIP1, PSMA1, PSMA2, PSMA3, PSMA4, PSMA5, PSMA6, PSMB1, PSMB10, PSMB2, PSMB3, PSMB4, PSMB5, PSMB6, PSMB7, PSMC1, PSMC2, PSMC3, PSMC4, PSMC5, PSMC6, PSMD1, PSMD14, PSMD2, PSMD3, PSMD4, PSMD5, PSMD7, PSMD8, PSMD9, PSME1, PSME2, PSPC1, PTBP1, PTGES3, PTGR1, PTMA, PTMS, PTPN11, PUF60, PURA, PURB, PXN, PYGB, PYGL, PYM1, QDPR, QKI, QPRT, RAB10, RAB11FIP1, RAB14, RAB18, RAB1A, RAB21, RAB2A, RAB2B, RAB5C, RAB7A, RACK1, RAD23A, RAD23B, RAE1, RALY, RAN, RANBP1, RANBP3, RARS1, RBBP4, RBBP7, RBM10, RBM14, RBM3, RBM39, RBMS1, RBMX, RBP1, RBP4, RBPMS, RCC1, RCN1, RCN3, RDH11, RDX, REEP5, REXO2, RGN, RHOA, RIDA, RMDN1, RNASET2, RNF114, RNF213, RNH1, RNPEP, RNPS1, RPA2, RPA3, RPE, RPL10, RPL10A, RPL11, RPL12, RPL13, RPL14, RPL15, RPL18, RPL18A, RPL19, RPL21, RPL22, RPL23, RPL23A, RPL24, RPL27, RPL27A, RPL28, RPL29, RPL3, RPL30, RPL31, RPL32, RPL34, RPL35, RPL35A, RPL36, RPL38, RPL4, RPL5, RPL6, RPL7, RPL7A, RPL8, RPL9, RPLP1, RPLP2, RPN1, RPN2, RPRD1B, RPS11, RPS12, RPS13, RPS14, RPS15, RPS15A, RPS16, RPS17, RPS18, RPS19, RPS2, RPS20, RPS21, RPS23, RPS24, RPS25, RPS27, RPS28, RPS29, RPS3, RPS3A, RPS4X, RPS5, RPS6, RPS7, RPS8, RPS9, RPSA, RRBP1, RSU1, RTCB, RTN4, RTRAF, RUVBL1, RUVBL2, S100A10, S100A11, S100A6, S100A8, S100A9, SAA1, SAE1, SAMHD1, SAR1A, SARDH, SARNP, SART1, SBDS, SCAMP2, SCAMP3, SCARB2, SCCPDH, SCP2, SCRIB, SCRN1, SCYL1, SDC1, SDCBP, SDF2L1, SDF4, SDHA, SDHAF4, SDHB, SEC13, SEC14L2, SEC16A, SEC22B, SEC23A, SEC24C, SEC31A, SEC61B, SELENBP1, SELENOM, SEPHS1, SERBP1, SERPINA1, SERPINB1, SERPINB6, SERPINB9, SERPINC1, SERPINE2, SERPINF1, SERPING1, SERPINH1, SF1, SF3A1, SF3A2, SF3B1, SF3B2, SF3B3, SF3B4, SF3B6, SFN, SFPQ, SFXN1, SH3BGRL, SH3BGRL3, SH3GL1, SH3GLB1, SH3KBP1, SHC1, SHFL, SHMT1, SHMT2, SHROOM3, SHTN1, SIAE, SIRT5, SKIC8, SKP1, SLAIN2, SLC25A1, SLC25A11, SLC25A13, SLC25A20, SLC25A3, SLC25A37, SLC25A5, SLC25A6, SLC39A14, SLIRP, SMARCC2, SMARCE1, SNAP29, SNAPIN, SNCA, SNCG, SND1, SNRNP70, SNRPA, SNRPA1, SNRPC, SNRPD1, SNRPD2, SNRPD3, SNRPE, SNRPF, SNU13, SNW1, SNX1, SNX12, SNX18, SNX2, SNX3, SNX5, SOD1, SOD2, SORBS1, SORBS2, SORBS3, SORD, SP100, SPAG17, SPARC, SPART, SPCS2, SPOP, SPRYD4, SPTAN1, SPTBN1, SPTBN2, SQOR, SQSTM1, SRA1, SRI, SRM, SRP14, SRP19, SRRM1, SRRM2, SRRT, SRSF1, SRSF11, SRSF3, SRSF6, SRSF7, SRSF9, SRXN1, SSB, SSBP1, SSR1, SSR4, STARD10, STAT1, STAT3, STAU1, STIM1, STIP1, STMN1, STMN2, STOM, STOML2, STRAP, STT3A, STX12, STX7, SUB1, SUCLA2, SUCLG1, SUCLG2, SUGT1, SULT1A1, SULT2A1, SUMF2, SUOX, SUPV3L1, SVIL, SYNCRIP, SYNE1, SYNPO, SYNPO2, SYPL1, TACC1, TAF15, TAGLN, TAGLN2, TALDO1, TARDBP, TAX1BP3, TBCA, TCEA1, TCERG1, TCOF1, TCP1, TF, TFAM, TFG, TFPI, TFPI2, TFRC, TGFB1I1, TGFBI, TGM2, TGOLN2, THRAP3, THYN1, TIMCC, TIMM10, TIMM13, TIMM44, TIMM8A, TIMM9, TIMP1, TJP1, TJP2, TKT, TLN1, TM9SF3, TMA7, TMED10, TMED2, TMED9, TMEM205, TMEM263, TMEM33, TMEM43, TMOD3, TMPO, TMSB10, TMSB4X, TMT1A, TMX1, TNS1, TNS3, TOLLIP, TOM1, TOMM70, TOR1AIP1, TP53I3, TPD52, TPD52L1, TPD52L2, TPI1, TPM1, TPM2, TPM3, TPM4, TPP1, TPPP3, TPR, TPT1, TRA2B, TRAP1, TRIAP1, TRIM28, TRIP10, TRMT112, TSC22D4, TST, TSTD1, TTC1, TTC38, TTR, TUBA1B, TUBA4A, TUBB, TUBB2A, TUBB3, TUBB4A, TUBB4B, TUBB6, TUBB8, TUFM, TXLNA, TXN, TXNDC12, TXNDC17, TXNDC5, TXNRD1, TYMP, U2AF1, UBA1, UBA2, UBAP2L, UBE2I, UBE2K, UBE2L3, UBE2L6, UBE2M, UBE2V2, UBFD1, UBQLN1, UBXN1, UCHL3, UFC1, UFD1, UFM1, UGDH, UGGT1, UGP2, UGT2B4, UPF1, UQCRB, UQCRC1, UQCRC2, UQCRH, USO1, USP14, USP5, UTS2, VAPA, VAPB, VARS1, VASP, VAT1, VBP1, VCL, VCP, VDAC1, VDAC2, VDAC3, VIM, VPS29, VPS35, VPS4B, VTA1, VTN, WARS1, WASF2, WASL, WBP11, WDR1, WIPF1, XPNPEP1, XRCC5, XRCC6, YAP1, YARS1, YBX1, YBX3, YIF1A, YLPM1, YTHDF2, YTHDF3, YWHAB, YWHAE, YWHAG, YWHAH, YWHAQ, YWHAZ, ZC3H15, ZC3H4, ZFYVE19, ZNF207, ZNF428, ZNF706, ZYX
Column: 12276_2023_1074_MOESM2_ESM.xlsx-Proteomics_gmt_format-Common
Caption: at the transcriptome level. Next, we performed global proteomic analysis. This analysis revealed that **1**  Supplementary Information Table 1 dataset

Paper: PMC10545717
